Paper: PMC11539027
Gene lists read by software from the paper's tables and supplementary files (Rummagene). Names were converted to human gene symbols, whatever the organism studied; row order is not kept.

Column: FBA2-6-555-s001.xlsx-Mitochondrial_genes_in_DEGs-Mitochondrial_genes_in_ARL3T31A_C118F_DEGs
Genes (52): AASS ABAT ABCA9 ACADL ACSL1 AIFM3 AK4 AKAP1 ALDH2 ALKBH1 BNIP3 BOK CBR3 CHCHD10 CPT1B CRY1 CYP27A1 ECHDC3 EPHX2 ETFB FAM162A FDXR FTH1 GLDC GPAM GPAT2 IMMP2L KYAT3 LYRM7 MAOA ME2 MOCS1 MPV17L MPV17L2 MUTYH NDUFAF2 NDUFAF4 NME4 NOCT OCIAD2 PDK3 PPTC7 PRODH PRSS35 QTRT1 SDSL SERAC1 SFXN4 SLC25A37 STAR TDRKH TXNRD1
